Source: Rummagene, which extracts columns of genes from supplementary tables. Genes are given as human symbols even where the study used another organism, and not in the table's order.

Genes (679): AAGAB, ABCB10, ABCC5, ACBD6, ACOT6, ACSF3, ACVR1, ADD1, AFF4, AFMID, AGGF1, AGL, AGPAT5, AGRN, AHCTF1, AHCYL1, AIFM2, AK2, AK4, AKAP10, AKAP9, ALDOC, ALG2, ALG6, ALG9, ALKBH5, ANAPC1, ANKLE2, ANKRD11, ANKRD12, ANKRD37, APIP, ARB2A, ARHGAP12, ARL5A, ARRDC3, ASH2L, ASL, ASNS, ASXL2, ATG10, ATP10D, ATP11B, ATP13A2, ATP5PO, AZI2, B3GALNT2, B3GALT6, BCKDHA, BCKDHB, BCL10, BCL3, BHLHE40, BLOC1S3, BLOC1S4, BMPR2, BNIP3L, BRK1, BTAF1, BTBD1, BTG1, BUD23, BUD31, C16orf46, C1orf174, C2CD3, C3orf18, CABIN1, CAPN15, CAPN2, CAPN7, CAPZA2, CAPZB, CARMIL1, CATSPERD, CBX8, CCDC107, CCDC47, CCNT1, CCSAP, CD320, CDC42EP3, CDC73, CDK11B, CDKN1C, CDKN2C, CDON, CENPP, CEP85, CFDP1, CHAF1A, CHML, CIAPIN1, CLCN2, CLCN6, CLDN6, CLK3, CNIH1, CNOT2, CNOT9, CNPY3, CNST, COQ6, COQ9, CORO1C, COXFA4, CPEB2, CREB3L2, CRKL, CSRNP1, CTDP1, CTDSP1, CTNNB1, CUL9, CUTA, CYB5R4, CYC1, CYCS, CYP20A1, DARS1, DBF4, DCAF16, DDHD2, DDI2, DDIT4, DDX41, DDX42, DDX46, DDX50, DENND4B, DHCR24, DHFR, DHX30, DLG1, DNAI1, DNAJC11, DNAJC30, DOT1L, DPH7, DRAM1, DRAP1, DUS3L, DUSP1, DUSP12, DUSP5, DUT, DYRK1B, EDEM1, EED, EEFSEC, EFEMP2, EI24, EIF4A1, EIF4A3, ELOVL1, EML4, EMP3, EMSY, ENDOD1, ENO1, ENO2, ENOSF1, ENTPD4, EOLA1, EPN1, EPS15L1, ERAP1, ERO1A, ESCO1, ESYT2, EVX2, EXOSC5, FAF1, FAM162A, FAM168B, FASTKD4, FBXO21, FBXO5, FEM1C, FEZ2, FGGY, FIGNL1, FKBP14, FKBP9, FOXK2, FRG1, FRS3, FTH1, FXN, G3BP1, GAL3ST3, GALNT2, GAN, GAPDH, GATA6, GBE1, GCLC, GDPD5, GET1, GGACT, GGCX, GLB1, GLRX2, GNB1L, GNL2, GNL3, GPAT4, GPD1L, GPN3, GPR107, GPR180, GPT2, GTF2I, GTF2IRD2, GTF2IRD2B, GTPBP2, GUK1, H2AC11, H2AC7, H2AC8, H2BC11, H3C4, H4C5, H6PD, HBP1, HDAC3, HECTD1, HELZ, HEMK1, HEYL, HILPDA, HIPK3, HIRA, HM13, HNRNPUL2, HOXD10, HOXD11, HOXD12, HOXD13, HSPA9, IBA57, IFNGR1, IFT172, IFT70A, IKZF2, IL10RB, IL17RA, IMMP2L, ING2, INSIG1, INSIG2, IPO13, IPPK, IRF2BP1, JADE1, JMJD6, JUN, JUND, KANSL1L, KAT5, KAT6B, KCNK6, KCTD11, KCTD3, KDM3A, KDM4A, KDM4B, KDM4C, KDM5B, KDM7A, KDSR, KHDRBS1, KIFBP, KIFC1, KLHL22, KLHL36, KMT2E, KPNB1, KRABD3, KXD1, LAMTOR5, LASP1, LCMT2, LCOR, LDHA, LEP, LGALS1, LIMD1, LIX1L, LMLN, LNPK, LONP1, LPIN2, LRRC37A3, LRRC8D, LTN1, LYSMD3, LZIC, LZTR1, MACIR, MACO1, MAD2L1BP, MAFF, MAK, MALT1, MAN2C1, MAP1LC3B, MAP2K1, MAP3K2, MAP3K4, MAPDA, MAPK7, MAPRE3, MAST2, MCCC1, MCM3AP, MED8, MEF2D, METAP1D, METTL23, MFGE8, MGRN1, MIF, MIMS1, MINDY2, MIOS, MIX23, MKLN1, MKRN1, MLH3, MLXIP, MOB4, MPI, MRNIP, MRPL40, MRPL45, MRPS15, MSH3, MSL3, MTCH2, MTERF3, MTFP1, MTHFD1L, MTHFR, MTR, MTX1, MXD4, NADSYN1, NAMPT, NARF, NAT10, NCAPG, NCBP2, NCKIPSD, NCLN, NCOA3, NCOA5, NCOA6, NDC1, NDUFB7, NDUFC2, NDUFC2-KCTD14, NEMP2, NENF, NFIL3, NIPA2, NIPAL3, NIT2, NMNAT1, NMRK1, NNT, NOC3L, NOCT, NOD2, NOL3, NOL8, NPHP3, NPPB, NRF1, NSMCE3, NUCLEOLIN, NUDT18, NUP42, NUP43, NUP58, ODAD1, OPA3, OPN3, ORMDL1, OST4, OSTF1, OSTM1, OXSM, P4HA1, P4HB, PAFAH2, PARP1, PARP16, PARP6, PBRM1, PC, PCMT1, PDAP1, PDCD6IP, PDE3B, PDHX, PDIA3, PDIA6, PDIK1L, PDK1, PDK3, PDXK, PDXP, PEMT, PEX5, PFKFB3, PFKFB4, PFKL, PGAM1, PGBD1, PGK1, PGLS, PGRMC1, PHF19, PI4KA, PJVK, PKD1, PKP3, PLCD1, PLEKHA8, PLIN2, PMS1, POFUT4, POLD2, POM121, POM121C, POR, PPARGC1B, PPIL2, PPM1F, PPME1, PPP1CB, PPP1R11, PPP1R12B, PPP1R21, PPP1R3B, PPP1R3G, PPP1R8, PPP2R5B, PPP2R5E, PPP4R3B, PRAME, PRICKLE3, PRICKLE4, PRKRA, PRKRIP1, PRMT6, PRPF6, PSMA1, PSMC4, PTCH1, PTDSS1, PTGFRN, PTP4A2, PUS7, QSOX2, RAB6A, RAD18, RAD51C, RAN, RAVER1, RBM43, RBPJ, RBX1, RCC1, REEP3, REL, RELA, RELL2, RELT, REPIN1, RFESD, RHEBL1, RHOT1, RIPOR1, RNASET2, RNF103, RNF187, RNMT, RO60, RPL14, RPS3, RPS8, RSBN1, RTL10, RUSF1, RYBP, SAP30, SAYSD1, SCAP, SDCBP, SDF2L1, SDF4, SDHAF1, SEC61B, SEC61G, SEMA7A, SERTAD1, SERTAD2, SF3B2, SFPQ, SH3GL1, SH3GLB1, SIDT2, SIK2, SKIL, SLC12A2, SLC12A6, SLC16A3, SLC25A13, SLC25A40, SLC2A1, SLC35E1, SLC6A6, SLTM, SMAP1, SMARCAD1, SMARCC1, SMIM11, SMIM13, SMYD2, SMYD3, SNAP29, SNAPC3, SNAPIN, SNX14, SNX2, SNX27, SNX3, SPCS2, SPG21, SPOPL, SRBD1, SRSF3, SRSF4, STARD4, STAU1, STMP1, STX7, SYAP1, SYNCRIP, SYNGAP1, SYPL1, SZT2, TAB1, TAL1, TAOK1, TARDBP, TBC1D32, TBC1D9B, TBL2, TCF15, TENT4A, TENT4B, TES, TET2, TEX10, TEX14, TFAM, TFB2M, TFF3, TFG, TFRC, TGFBR1, THBS3, THOC6, TIMM22, TK1, TLCD3A, TMEM14B, TMEM179B, TMEM18, TMEM214, TMEM248, TMEM250, TMEM45A, TMEM50B, TMEM64, TMEM87B, TMEM95, TMPPE, TMSB10, TMX1, TNFRSF12A, TNIP1, TOMM20, TPGS2, TPI1, TRAPPC6A, TRIB2, TRIM33, TRIM39, TRIM39-RPP21, TRIM58, TRIT1, TRMO, TRMU, TSNAX, TSPAN14, TSPAN16, TTC21B, TXN, TXNDC11, TXNL1, UBA6, UBC, UBE2K, UBE2V2, UBE2Z, UCHL5, UFSP2, UGDH, UNC119B, UNK, UPP2, USP28, USP3, USP32, USP37, USP48, USP7, VCL, VDAC1, VDAC2, VKORC1, VPS37C, WASF2, WDR26, WDR45B, WRNIP1, WSB1, WWOX, XPNPEP1, XRRA1, XXYLT1, XYLB, XYLT2, YBEY, YDJC, YEATS2, YIF1B, YPEL1, ZBTB1, ZBTB25, ZBTB35, ZBTB37, ZCCHC8, ZCWPW2, ZFP69B, ZFYVE9, ZKSCAN2, ZNF280B, ZNF292, ZNF318, ZNF326, ZNF33A, ZNF341, ZNF354B, ZNF432, ZNF500, ZNF517, ZNF546, ZNF557, ZNF562, ZNF653, ZNF74, ZNF770, ZNF84, ZNF862
Column: 40170_2019_206_MOESM9_ESM.xlsx-HIF2_gene_list-GREAT_version_3_0_0; 40170_2019_206_MOESM8_ESM.xlsx-HIF2_ChIPseq_data-Supplemental_Table_1_ChIPseq_data
Caption: independent of HIF transcription factors (Fig. 1f, cluster 1). Thirty-nine of the HIF1-upregulated genes (442/113**9**)  Additional file 9: Supplemental Table 2. transcriptome data

Genes (439): ABCB6, ACAD10, ACAD11, ACADS, ACTR1B, ADARB1, ADORA2B, ADPRS, AFF4, AGPAT5, AGRN, AGTPBP1, AIG1, AK2, AKAP11, AKR7A2, ALAD, ALDH18A1, ALDOC, ALKBH5, ALOX5, ANKRD12, ANKRD37, ANKZF1, ANXA5, APAF1, APBB3, APOM, ARG2, ARHGAP45, ARRDC4, ATF3, ATG10, ATG16L2, ATG9A, ATM, ATP7B, ATRN, AZI2, BABAM2, BCKDHA, BCL7C, BNIP3, BNIP3L, BPHL, BTAF1, C1GALT1, CA8, CABIN1, CAVIN1, CBLB, CCDC22, CCPG1, CDKN1C, CDKN2C, CDKN2D, CEBPB, CHD6, CHSY1, CIC, CILK1, CISH, CITED2, CLASP1, CLCN3, CLK3, CMIP, CNOT2, COG6, COMMD3, CPT2, CRBN, CREG1, CRELD1, CRKL, CTDSP1, CTNNBIP1, CTXN1, CUL9, CYB5D2, D2HGDH, DARS1, DCAF6, DDHD2, DDIT4, DDX41, DDX50, DENND4C, DET1, DHRS13, DHX40, DIPK2A, DIXDC1, DMTF1, DNAJB2, DNASE1L1, DNM2, DNPEP, DPP7, DUSP23, DUSP3, DUSP5, DYNC1H1, DYNC2I1, ECH1, EDEM2, EEF1A2, EEF2K, EHD4, ELAPOR2, ELL2, ENDOG, ENO2, EOLA1, EPC1, EPHX2, ERMP1, ERO1A, FAHD1, FAM162A, FBXL3, FBXO21, FCHO2, FCSK, FECH, FEM1C, FEZ2, FHIP1B, FIBP, FIG4, FOXO3, GAD1, GALC, GALK1, GANAB, GAPDH, GATD3, GBE1, GCHFR, GCLC, GEMIN8, GFI1B, GLG1, GLT8D1, GLTP, GMPPA, GOLGA8B, GPHN, GPN2, GPRC5C, GPT2, GTF2IRD2B, GUK1, H2AC11, H2BC9, H3C10, H3C7, HAGH, HCFC1R1, HDAC3, HDAC6, HDHD5, HELZ, HEXD, HLA-E, HMGCL, HPS1, HSDL1, HYAL3, IDH3G, IDS, IFT52, IKBIP, IMMP2L, INSIG1, INSIG2, INTS1, IP6K1, IRF2BP2, JARID2, JMJD6, JUN, KDM5B, KLF13, KLHDC2, LCOR, LDHA, LEP, LGALS1, LHPP, LIMA1, LMAN1, LNPK, LONP1, LONP2, LPIN2, LRRC41, LRRC8D, LYPLAL1, LZTS2, MACO1, MADD, MAN1A2, MAN1B1, MAN2C1, MANBA, MAP2K1, MAP3K6, MAP3K8, MCCC1, MDP1, MED15, MGAT1, MIB2, MPI, MPP1, MRI1, MTA3, MTHFR, MTR, MUC1, MYL6B, MYLIP, MYO9A, MZF1, NAMPT, NARF, NBAS, NCKIPSD, NDRG1, NDUFB8, NEIL2, NGLY1, NISCH, NIT2, NOL3, NOP53, NPHP3, NPL, NR2C1, NRIP3, NUDT18, OFD1, OPN3, P2RX4, P2RY11, P4HA1, P4HA2, P4HB, PAFAH2, PAIP2, PAQR7, PARP16, PARP6, PCNT, PDCD4, PDIA6, PDPR, PEX1, PFKFB3, PFKFB4, PFKL, PGK1, PGLS, PGRMC2, PHF10, PHKA2, PHYH, PIGP, PIP5K1C, PKNOX1, PLA2G15, PLD3, PLEKHA2, PLIN2, PNPLA8, POFUT4, PPCS, PPME1, PPP2R5B, PRDX2, PRKRIP1, PRMT2, PSRC1, PTPRF, PTTG1IP, QSOX1, QSOX2, RAB11FIP5, RAB40C, RAB6A, RABGAP1L, RASA1, RBBP6, RBPJ, RCN3, RCSD1, RER1, RHBDD1, RHOT1, RHPN2, RIOK3, RNASET2, RNF181, RNF187, RNMT, RPAP2, RPRD1A, RPS29, RRAS, RTL8C, RUSF1, SAP30, SCAMP1, SCCPDH, SEC61G, SERGEF, SERPINB1, SERTAD2, SFT2D3, SGF29, SGSM2, SH3BGRL3, SIAH2, SIDT2, SIN3B, SLC25A36, SLC25A37, SLC2A1, SLC35E1, SLC35E3, SLC41A1, SLC6A6, SLC9A8, SMAP1, SMG1, SMYD2, SNAPC3, SNTA1, SNX25, SNX27, SPRY2, ST3GAL3, STAT1, STC2, STX16, STXBP2, SUCLG2, SYS1, TBC1D20, TBC1D2B, TBC1D9B, TCTA, TFIP11, THBS3, THNSL1, TKFC, TLCD3A, TMED4, TMEM144, TMEM145, TMEM18, TMEM263, TMEM273, TMEM39B, TMEM9, TMSB10, TNIP1, TPI1, TPP1, TRADD, TRAPPC5, TRIB2, TRIM68, TRIOBP, TRIT1, TRPT1, TSC22D4, TUBB6, UBE2H, UBE2Z, UBXN4, UBXN6, UFSP2, UGP2, UNC119, UNC93B1, USP34, VANGL2, VEGFA, VEGFB, VEZT, VKORC1, VPS26C, VPS37D, WASHC3, WDR26, WHR1, WRNIP1, WSB1, XK, XPNPEP1, XPO6, XRN1, XYLT2, YEATS2, YIPF5, ZBTB25, ZBTB35, ZC3HAV1, ZDHHC17, ZDHHC9, ZER1, ZFP36, ZFYVE19, ZMYM2, ZNF10, ZNF12, ZNF160, ZNF2, ZNF215, ZNF248, ZNF25, ZNF280D, ZNF318, ZNF33A, ZNF33B, ZNF395, ZNF431, ZNF500, ZNF511, ZNF558, ZNF559, ZNF564, ZNF627, ZNF653, ZNF672, ZNF770, ZNG1E
Column: 40170_2019_206_MOESM9_ESM.xlsx-HIF1_up_VENN-442_common_elements_in_HIF1_peaks_and_HIF1_genes
Caption: independent of HIF transcription factors (Fig. 1f, cluster 1). Thirty-nine of the HIF1-upregulated genes (442/113**9**)  Additional file 9: Supplemental Table 2. transcriptome data

Genes (586): ABCA7, ABCB7, ABCB9, ABCG1, ABHD14A, ABHD14B, ABHD5, ABHD8, ACADVL, ACER3, ACOT8, ACOX3, ACRBP, ACYP2, ADAP1, ADM, AGBL5, AHNAK, AKR1C3, AKR7A3, ALAS2, ALDH6A1, ALDOA, ALG13, ANAPC16, ANKFY1, ANKMY1, ANKRA2, ANKRD16, ANKRD33, ANKRD36B, ANKRD9, ANO8, AP2B1, APH1B, AQP10, ARHGAP18, ARHGEF6, ARHGEF7, ARID3A, ARID3B, ARRDC3, ASB13, ATF5, ATG14, ATOSB, ATP2C1, ATP8B2, ATXN3, AVL9, AXL, B4GALT7, B9D1, B9D2, BAG6, BAIAP2, BBOF1, BBS1, BBS2, BBS7, BBX, BCAT1, BCKDK, BCL2L2, BHLHE40, BIN1, BKGD, BLOC1S6, BMP1, BRK1, BRSK1, BSDC1, BTG1, BTG2, C11orf68, C12orf76, C14orf93, C17orf58, C1orf198, CA1, CALR, CAPN12, CARHSP1, CASC3, CAST, CBX7, CCDC102A, CCDC24, CCDC28A, CCS, CD53, CD83, CDK19, CDKN1A, CDKN1B, CEBPD, CEMIP2, CENATAC, CERCAM, CFAP36, CFD, CFH, CFLAR, CHCHD6, CHKB, CHMP2A, CIPC, CIRSR, CKB, CLSTN1, CNNM3, CNPPD1, COL18A1, COQ8A, COX15, CPNE3, CPQ, CRYBA4, CRYZL1, CSAD, CSRNP1, CSRP1, CST3, CTDSP2, CTSF, CTSL, CUL4B, CXCL8, CXXC5, CYB561, CYB5A, CYB5D1, DBNDD1, DCUN1D4, DDIT3, DENND5A, DENND6B, DHRS2, DHRS4L2, DHX32, DLK1, DMTN, DNAL4, DPCD, DPM3, DUSP10, DUSP28, DYNC2LI1, DYRK4, EEF1AKMT3, EFNA4, EGFL7, EGLN1, EHD2, EIF4EBP3, EMC9, ENPP3, EPHB6, ERCC1, ERCC5, ERGIC1, ERGIC3, ERMARD, ERP29, ESYT2, EZR, FAAP100, FAM117B, FAM13A, FAM174A, FAM178B, FAM216A, FAM234A, FAXDC2, FBXL13, FBXL15, FBXL20, FCGR2B, FCRLB, FEZ1, FGFR3, FHL2, FKBP8, FNBP1, FNDC3A, FOXO4, FRYL, FSTL3, FYN, GALNS, GGA2, GLMP, GLRX, GOLGA6B, GOLGA8A, GPI, GPN2, GPR162, GPSM1, GRAMD1A, GRN, GSDMB, GSDME, GSTM1, GSTM2, GYPB, GYPE, H2AC18, H2AC20, H2AC25, H2AC8, H2AJ, H2BC5, H3C4, H4C11, H4C12, H4C8, HBP1, HEATR5B, HEATR6, HELZ2, HERPUD1, HIF1A, HILPDA, HINFP, HNRNPUL2, HOOK2, HPS4, HS1BP3, HSD11B1L, HSPA1L, HSPA6, ICAM5, IDH2, IER3, IFT43, IFT46, IFTAP, IGBP1, IGFL3, INF2, INTS13, INTS3, IRAG2, IRF7, ISCA1, ITGA5, ITGB2, ITM2A, ITM2C, KDELR3, KDM2B, KDM3A, KDM4B, KDSR, KEL, KHNYN, KIAA0753, KIAA1958, KIF13B, KIFAP3, KLF6, KLHL24, KPTN, KRCC1, LACTB, LAMP2, LBH, LETMD1, LGALS8, LHX6, LIN7B, LIX1L, LRCH2, LRIF1, LRRC56, LTBP4, LTN1, LUC7L3, MAGED2, MAN2B1, MANBAL, MAP1A, MAP3K1, MAP3K2, MAP3K20, MAPK3, MAPK8IP3, MARF1, MBD6, MBNL2, METTL22, METTL23, METTL26, MFSD12, MGAT3, MICALL2, MIGA2, MIMS1, MINDY4, MNS1, MOAP1, MOB3A, MORN2, MOSPD3, MS4A3, MSANTD3, MSH5, MSRB2, MT1A, MTCP1, MTFP1, MVB12A, MYL5, NADSYN1, NCALD, NCOA1, NECAB3, NFE2L1, NFIL3, NFIX, NHLRC4, NINJ1, NIPA1, NLGN2, NME3, NMRK1, NPEPL1, NPHP4, NPRL2, NRBP2, NSF, NSMF, OCEL1, OGA, OSGEPL1, OSGIN1, PAGE2B, PALM, PAM, PAN2, PAQR8, PARP8, PARVB, PCBD1, PCED1A, PCMTD1, PEAR1, PELO, PEPD, PEX11G, PEX6, PFKP, PGAM4, PGAP3, PGBD3, PHACTR1, PHC2, PHF11, PHF21A, PHYKPL, PIAS2, PICK1, PIEZO1, PIGQ, PIH1D1, PIK3C3, PKLR, PKM, PLA2G4B, PLAG1, PLAGL1, PLCXD1, PLEKHA4, PLOD1, PLOD2, PLSCR3, PLXNB2, PNCK, PNMA3, PNPLA7, POLD4, POMT1, PPBP, PPM1M, PPOX, PPP1R15A, PPP1R21, PPP1R3E, PRG2, PRKCSH, PRPSAP1, PRR5, PRR7, PSAP, PSD4, PTGS1, PTOV1, PYGL, RAB13, RAB24, RAB27A, RAB2B, RAB3IP, RAB5B, RABAC1, RABGAP1, RABL2B, RAC2, RALGDS, RAP2A, RASSF1, RBM4B, REEP6, RGS2, RHBDF1, RILPL1, RINL, RNASE1, RNF113A, RNF19A, RNF213, RNF217, RNF5, RPL17, RPL28, RRAGA, RRBP1, RSRP1, RTKN, RTL6, RTL8A, RWDD2A, S100A10, SAPCD1, SCNN1D, SDHAF4, SECISBP2L, SEMA4B, SEMA4C, SERINC3, SERPINB6, SESN1, SFR1, SH3BP5L, SH3GL3, SHLD1, SHMT2, SKIC2, SLC11A1, SLC15A4, SLC25A26, SLC25A42, SLC27A3, SLC2A3, SLC36A1, SLC41A3, SLC6A8, SLC75A1, SLC9D1, SMAD6, SMARCA2, SMN1, SNAPC2, SPATA7, SPG11, SPG7, SPSB3, SSBP4, ST3GAL5, STN1, STRADB, STXBP1, STXBP5, SULT1A1, SUMF1, SUN1, SYF2, SYTL4, TAX1BP1, TCEAL4, TCEAL8, TCF4, TCIRG1, TCTN1, TENT4A, TENT5A, TENT5C, TET1, TFDP2, TFPI, TFR2, TGIF2, TICRR, TIMP1, TINF2, TLCD5, TM7SF2, TMCO6, TMEM116, TMEM134, TMEM185A, TMEM191B, TMEM219, TMEM245, TMEM248, TMEM8B, TMEM91, TMEM97, TMF1, TMLHE, TMOD1, TMUB2, TNC, TNFAIP3, TNFAIP8, TNFRSF10B, TNFSF13B, TNIK, TNK2, TOM1, TOR2A, TPRG1L, TRANK1, TRIM5, TRPM4, TSKU, TSLIG2, TSPAN31, TSPAN32, TTLL3, TUBB1, TUBB2B, TUBGCP2, TUFT1, TULP4, TXNIP, UAP1L1, UBA5, UBFD1, UBR5, UBXN11, UCN, ULK1, UNK, UROS, VAMP1, VAMP2, VAT1, VCF2, VGLL4, VMA22, VPS33B, VWA5A, WDR19, WDR27, WDR45B, WDR54, WWP2, YIPF3, YJU2B, YPEL3, YPEL5, ZBTB4, ZDHHC24, ZEB2, ZNF175, ZNF227, ZNF250, ZNF266, ZNF273, ZNF337, ZNF358, ZNF419, ZNF426, ZNF436, ZNF451, ZNF493, ZNF585A, ZNF626, ZNF692, ZNF816, ZNF83, ZSCAN26, ZSCAN31, ZSWIM4
Column: 40170_2019_206_MOESM9_ESM.xlsx-HIF1_up_VENN-697_elements_included_exclusively_in_HIF1_genes
Caption: independent of HIF transcription factors (Fig. 1f, cluster 1). Thirty-nine of the HIF1-upregulated genes (442/113**9**)  Additional file 9: Supplemental Table 2. transcriptome data

Genes (359): ABCD3, ACSL3, ACTL6A, ADSS2, AHCTF1, AKAP1, AKIRIN1, ALG13, ALG14, ALKBH2, ANXA7, AP4E1, API5, APIP, ARID2, ARPC1B, ASPM, ATAD3A, ATG4B, ATG5, ATMIN, ATP1A1, ATP5MG, AURKA, BARD1, BIRC5, BLM, BRIX1, BRPF1, BUB3, C1orf56, C6orf120, C9orf78, CAV2, CBLL1, CCDC15, CCDC86, CCT2, CCT6A, CD164, CDC42SE2, CDCA3, CDCA5, CDCA7, CDR2, CENPM, CEPT1, CHCHD1, CHCHD3, CHEK2, CHKA, CIAPIN1, CIP2A, CKAP2L, CKLF, CLP1, CLPTM1, CLTB, CLTC, CNOT9, COCH, COG2, COMMD8, COMTD1, COPS7B, COQ2, CPAP, CUTA, CYCS, CYP20A1, CYP51A1, DAZAP1, DCK, DCUN1D5, DDX18, DDX31, DDX46, DEPDC1B, DHDDS, DHFR, DHX30, DHX35, DHX9, DKC1, DLAT, DNA2, DNAJC10, DNAJC11, DNAJC24, DNMT1, DONSON, DPH3, DRAM1, DSG2, DTNBP1, DUT, DYNC2I2, DYNLT2B, EARS2, ECHDC1, EDEM3, EED, EEF1E1, EID2, EIF1AX, EIF5B, ELOB, ELOVL1, ENOPH1, ERCC8, EXOSC3, EZH2, FADS1, FAF1, FAM241A, FAM3C, FANCE, FANCI, FAR1, FASTKD3, FBXO22, FBXO30, FBXO4, FBXO5, FDPS, FEN1, FIGNL1, FKBP5, FUS, GALK2, GALNT2, GATC, GFM1, GGCX, GNB1L, GNB4, GNG10, GSPT1, GTPBP4, H2BC11, HAT1, HMBS, HMMR, HNRNPA3, HNRNPF, HPS1, HPS5, HSPA13, HSPD1, HSPE1, HYOU1, ICE2, IDI1, IFRD1, ILF3, ING3, ISOC1, KCTD5, KIF15, KPNA1, KYAT3, LACTB2, LAP3, LARS2, LAS1L, LBR, LCLAT1, LCMT2, LCP1, LMNB1, LRRFIP2, LSM10, LYAR, MAD2L1, MAK16, MAP3K7, MAPKAPK5, MAST2, MCM7, MCM8, MDN1, MED27, METTL13, METTL4, MFSD1, MIB1, MPHOSPH10, MPHOSPH6, MRPL3, MRPL42, MRPS16, MRPS17, MTCH2, MTMR12, MTMR2, N4BP2, NAE1, NAPA, NCBP3, NDC80, NDFIP1, NDUFAF2, NETO2, NFS1, NIFK, NIPA2, NME1, NME2, NOL11, NOLC1, NUDT15, NUDT21, NUDT6, NUF2, NUFIP2, NUP35, NUP93, NUS1, NXT1, OGFOD1, OSBPL3, OSTM1, OTULIN, PAQR3, PARP2, PCGF6, PDCD2, PFDN2, PFKFB2, PHF20L1, PINX1, PKMYT1, PLEKHB2, PLK4, PMM2, PMS1, PNO1, PNRC2, POGK, POLA1, POLE2, POLR3K, POP5, PPIA, PPP1R8, PRICKLE4, PRPF38A, PRPF4, PSMC4, PSMG1, PTGES2, PTP4A1, RAB31, RABEPK, RAD51C, RAD54B, RAN, RANBP1, RBBP8, RBM3, RCC1, RDH13, RFC2, RHBDD2, RNF138, RPL26L1, RPL34, RPS24, RRM2, RRP1B, RSAD1, RWDD1, RXYLT1, S100PBP, SAAL1, SACK1D, SDF2L1, SEC22C, SERBP1, SERTAD3, SGO1, SIGMAR1, SLBP, SLC20A1, SLC25A12, SLC25A15, SLC25A19, SLC30A1, SLC35B4, SLC39A3, SLC39A7, SLC3A2, SLTM, SNAPC5, SNF8, SNRPE, SNU13, SNX19, SNX5, SNX8, SOCS4, SPR, SRI, SRM, SRP9, SS18, STRN4, SUB1, SUSD6, SYNCRIP, TARBP2, TBCCD1, TDG, TDP1, TFB2M, TFPT, THAP12, TIGD2, TIMM8A, TIMM8B, TMEM138, TMEM165, TP53RK, TPP2, TRAF4, TRIM27, TRMT11, TRMT6, TSEN2, TTK, TUBA1A, TXNDC9, U2AF1, UBA52, UBE2Q1, UBIAD1, UBR7, UCK2, UNG, USP1, USP48, UTP11, VARS1, VMA12, WARS1, WASHC4, WDHD1, WDR36, WDR43, YARS1, YARS2, YWHAH, ZHX1, ZNF281, ZNF326, ZNF443, ZNF670, ZNF689, ZNF775
Column: 40170_2019_206_MOESM9_ESM.xlsx-HIF1_down_VENN-359_common_elements_in_HIF1_peaks_and_HIF1_down
Caption: independent of HIF transcription factors (Fig. 1f, cluster 1). Thirty-nine of the HIF1-upregulated genes (442/113**9**)  Additional file 9: Supplemental Table 2. transcriptome data

Genes (1052): ABCE1, ABCF2, ACAT2, ACLY, ACOT7, ACOT9, ACSL1, ACSS2, ACTN1, ACTR1A, ACYP1, ADAT1, ADCY3, ADH5, ADISSP, AEN, AGAP3, AGFG1, AGPAT2, AGTRAP, AHSA1, AIF1, AIFM1, AK1, ALB, ALDH1A1, ALDH1B1, ALG5, ALYREF, AMD1, AMHR2, ANAPC13, ANAPC15, ANAPC7, ANKRD13D, ANKRD28, ANLN, ANTKMT, AP1B1, AP5M1, APH1A, APMAP, APOBEC3B, APTX, ARHGAP9, ARMC1, ARMC6, ARPC5L, ASB3, ASF1A, ASF1B, ASTE1, ATAD1, ATAD2, ATG3, ATIC, ATP11C, ATP1B3, ATP23, ATP5MC2, ATP5MC3, ATP6V0A2, ATP6V0B, ATP6V0E2, ATPSCKMT, ATRIP, AUNIP, AURKB, AZIN1, BAG4, BAK1, BAMBI, BANF1, BAZ1A, BCCIP, BCL2L12, BCS1L, BID, BMP2K, BNIP1, BOLA2, BOP1, BRCA1, BRI3BP, BRMS1, BTBD10, BTG3, BUB1B, BZW1, C12orf43, C15orf40, C19orf25, C1QBP, C1orf122, C1orf216, C1orf52, C6orf136, C8orf33, C9orf40, CACTIN, CACYBP, CALML4, CAMKMT, CAPG, CARD9, CASP6, CBFB, CBL, CBS, CBX2, CBX6, CCDC124, CCDC138, CCDC18, CCDC28B, CCNA2, CCNB1, CCNC, CCND1, CCND2, CCNE1, CCNE2, CCNF, CCNH, CCNQ, CCSER2, CCT3, CCT4, CCT5, CCZ1B, CD24, CD44, CD47, CDC123, CDC20, CDC25A, CDC25B, CDC42SE1, CDC45, CDC50A, CDC7, CDCA2, CDCA4, CDK2, CDK5RAP1, CDKN2AIP, CDKN3, CDR2L, CDT1, CEBPG, CEBPZ, CENPA, CENPE, CENPF, CENPK, CENPL, CENPN, CENPO, CENPQ, CENPW, CEP55, CGRRF1, CHAF1B, CHAMP1, CHCHD10, CHEK1, CHORDC1, CHPT1, CHST10, CHUK, CIAO1, CINP, CISD1, CKAP5, CKS1B, CKS2, CLEC2D, CLIC4, CMC2, CMSS1, COA6, COA7, COPS3, COQ10B, COQ3, CORO1B, COTL1, COX7B, CPNE1, CPSF2, CPVL, CRACR2B, CRK, CRY1, CSE1L, CSNK1G3, CSNK2A1, CSNK2A3, CSTF2T, CSTF3, CTAG1A, CTBP1, CTCFL, CTDNEP1, CTDSPL, CTPS1, CTSC, CTU1, CWC22, CYB5B, DAB2, DARS2, DBI, DBN1, DBR1, DCAF13, DCAF17, DCPH1, DCTN6, DCTPP1, DDIAS, DDX10, DDX11, DDX19A, DDX21, DDX28, DDX39A, DDX5, DEF8, DEPDC1, DFFA, DHCR7, DHRS3, DHRS7B, DHX33, DHX36, DIAPH3, DICER1, DLGAP5, DLX1, DNAAF2, DNAJA1, DNAJB12, DNAJB14, DNAJC12, DNAJC2, DNMT3B, DOCK11, DOHH, DOLK, DOLPP1, DPAGT1, DPH2, DPH6, DR1, DSCC1, DTL, DUS1L, DYNLL2, E2F2, EBP, ECD, ECT2, EEF1B2, EEF2KMT, EIF2S1, EIF4E, EIF4G1, ELMO2, ELOC, ELOF1, EMC4, EMC6, EMC7, EMG1, EML4, ERCC6L, ERGIC2, ERH, ESRRA, ETF1, ETV6, EXO1, EXOSC1, EXOSC2, EXOSC4, EXOSC8, FAIM, FAM111A, FAM177A1, FAM86B1, FANCB, FANCD2, FASTKD2, FBXL6, FBXW7, FH, FIRRM, FLAD1, FOXM1, FOXRED1, FRAT2, FTSJ3, FXYD5, GAR1, GART, GCSH, GEMIN6, GET4, GFM2, GFOD1, GGCT, GINS2, GINS3, GINS4, GIPC1, GLA, GLIPR2, GLRX2, GMFB, GMNN, GNA12, GNAQ, GNL3L, GNPDA1, GOLIM4, GON7, GOT1, GOT2, GPATCH4, GPHRA, GPHRB, GPR180, GPS2, GRK6, GRPEL2, GRWD1, GSKIP, GTF2A2, GTF2H2, GTPBP3, GTPBP8, GTSE1, GYG1, H1-10, H2AZ1, H3-3B, H4C3, HACD2, HACD3, HAGHL, HAUS7, HAUS8, HCCS, HDGFL3, HEATR1, HEATR3, HEMGN, HES6, HIGD1A, HIKESHI, HK1, HMGB1, HMGCS1, HMGXB4, HNRNPA0, HNRNPA1, HNRNPA2B1, HNRNPAB, HNRNPC, HNRNPD, HNRNPDL, HNRNPH3, HNRNPM, HNRNPU, HOXB2, HOXB4, HOXB5, HRAS, HROB, HSD17B10, HSP90AA1, HSPA14, HSPA4, HSPA8, HSPBP1, HSPH1, HYAL2, HYCC2, ICE1, ICMT, IDH1, IDH3A, IFITM1, IFITM2, IFITM3, IFRD2, IGFLR1, IKZF5, IL13RA1, IL27RA, ILF2, ILKAP, IMPA1, INCENP, INIP, INTS12, INTS15, INTS6L, INTS9, IPO11, IPO5, IRF1, IRF2BPL, ISCU, ISG15, ISG20L2, ITGAV, ITPR3, JMJD4, KAT8, KBTBD4, KGD4, KIAA0586, KIF11, KIF14, KIF18A, KIF20B, KIF23, KIF2C, KIF4A, KIF5B, KIFBP, KISS1R, KLC1, KLHL18, KLHL23, KLHL5, KMT5A, KNSTRN, KPNA2, KRR1, LARP4, LEF1, LIAS, LIN28B, LIN52, LITAF, LLPH, LMO4, LNPEP, LPCAT3, LPCAT4, LRCH4, LRFN4, LRP8, LRR1, LRRC40, LSG1, LSM1, LSM12, LSM2, LSM3, LSM5, LSM6, LSM8, LTV1, LZTFL1, MAEA, MAGEF1, MAGOH, MALSU1, MAP3K14, MAP7D1, MAPK12, MAPK9, MAPKAP1, MARS2, MASTL, MAT2B, MCAT, MCL1, MCM10, MCM3, MCM4, MCM6, MCOLN1, MCRS1, MCTS1, MDK, MEAF6, MED4, MELK, METRNL, METTL21A, MGAT4B, MGST1, MICB, MID1IP1, MIIP, MILR1, MINPP1, MIS18A, MLKL, MLLT11, MND1, MON1B, MPC1, MPLKIP, MPST, MPZL1, MRM2, MRPL1, MRPL18, MRPL20, MRPL21, MRPL30, MRPL34, MRPL36, MRPL38, MRPL4, MRPL41, MRPL47, MRPL49, MRPL52, MRPS18C, MRPS21, MRPS28, MRTO4, MSH2, MSH6, MSL3, MSMO1, MTA2, MTCL2, MTDH, MTFR1, MTFR2, MTHFD1, MTOR, MYCBP2, MYO19, NAA10, NAA15, NAA16, NAA38, NAA50, NADK, NAF1, NASP, NAT1, NAT9, NCAPD3, NCAPG, NCAPH2, NCR3LG1, NDC1, NDE1, NDRG2, NDUFA9, NDUFAB1, NDUFAF4, NDUFAF5, NDUFAF6, NDUFB2, NDUFS3, NDUFS7, NDUFS8, NEDD4, NEK2, NEMF, NEMP1, NFE2L2, NFIC, NFKBIB, NFKBIE, NGDN, NGRN, NIBAN1, NIP7, NOAZFP, NOC4L, NOL6, NOP16, NOP2, NOP56, NOPCHAP1, NPM3, NQO1, NRROS, NSUN2, NT5DC3, NTMT1, NUBP2, NUCLEOLIN, NUDC, NUDT1, NUDT5, NUDT9, NUP205, NUP88, NUP98, NUSAP1, OAS1, OBI1, ODC1, OIP5, ORC5, ORC6, OSGIN2, PABIR1, PAGR1, PAK1IP1, PAK2, PARPBP, PASK, PAXBP1, PAXX, PBDC1, PBK, PCK2, PCLAF, PCNA, PCYT2, PDCD2L, PDLIM5, PDSS1, PDZD8, PEA15, PFAS, PGAM5, PGP, PHAX, PHB1, PHF5A, PHKB, PIGK, PIGW, PIMREG, PIP4K2A, PIP4P2, PKP4, PLAU, PLCB2, PLEKHF1, PLGRKT, PLK1, PLSCR1, POC1A, POGLUT1, POLA2, POLR1C, POLR1F, POLR2B, POLR2J, PON2, PPHLN1, PPIL1, PPM1G, PPP2CA, PPP2CB, PPP2R5D, PPRC1, PQBP1, PREB, PRELID1, PRELID3A, PRIM1, PRIM2, PRIMPOL, PRKAR2A, PRKDC, PRKX, PRMT1, PRNP, PROSER1, PRPF38B, PRPF40A, PRPS1, PRPS2, PRR11, PRR13, PRR3, PRTFDC1, PSAT1, PSMA2, PSMA3, PSMA5, PSMB3, PSMB6, PSMC3, PSMC5, PSMD1, PSMD11, PSME2, PSME3, PSME3IP1, PTP4A3, PTPN11, PTRH1, PUM3, PUS1, PUS3, PXMP2, PYGB, QTRT2, R3HDM1, RAB23, RAB3IL1, RAB5IF, RABEP1, RABGGTB, RACGAP1, RAD1, RAD21, RAD51AP1, RAD54L, RANGAP1, RAP1B, RARA, RBBP4, RBBP5, RBBP7, RBM12, RBM14, RBM25, RBM28, RBPMS2, RCC2, RCE1, RCN2, RDH10, RECQL, RENBP, RFC3, RFC4, RFWD3, RFX5, RGS19, RHEB, RHNO1, RHOQ, RINT1, RIOK1, RIOX1, RIPK2, RIPOR1, RMC1, RNASEH1, RNF34, RNPS1, RO60, ROCK1, RPF1, RPL13, RPL29, RPL39L, RPL6, RPL8, RPP38, RPP40, RPS15, RPS26, RPS6KA1, RPS6KB1, RPS7, RPUSD1, RPUSD2, RRP12, RRP15, RRP36, RRP7A, RRP9, RRS1, RSRC1, RSU1, RTCB, RTN4IP1, RUFY3, RUMY4, RUSC1, RUVBL1, RWDD4, SAC3D1, SACS, SAE1, SAPCD2, SAR1B, SBDS, SCAMP3, SCLT1, SCML2, SCO1, SDAD1, SEH1L, SELENOI, SELENOS, SEPHS1, SERF1B, SETD4, SF3A1, SF3B1, SF3B4, SFPQ, SGTA, SH2B3, SIMC1, SIRT7, SIVA1, SKA1, SKA2, SKA3, SLC10A7, SLC19A1, SLC1A5, SLC25A44, SLC2A8, SLC35B1, SLC35C1, SLC35F2, SLC35H1, SLC38A1, SLC38A5, SLC38A6, SLC39A14, SLC52A2, SLC5A6, SLC71A2, SLC7A1, SLC7A6, SLF1, SLIRP, SMAGP, SMC3, SMC4, SMC6, SMCO4, SMIM11, SMIM12, SMN1, SNRK, SNRNP25, SNRNP40, SNRNP48, SNRPB, SNRPD1, SNRPD3, SOCS5, SON, SOX18, SP4, SPAST, SPC24, SPC25, SPDL1, SPRTN, SPTLC1, SPTSSA, SRFBP1, SRP19, SRPK1, SRPRB, SRSF10, SRSF3, SRSF7, STARD3, STIL, STK26, STMN1, STRAP, STRBP, SUCLA2, SUCLG1, SUMO1, SUV39H1, SYNJ1, TACC1, TACC3, TADA1, TAF1, TAF1A, TAF5, TAF9B, TAP1, TBC1D31, TCERG1, TCHP, TCP1, TDP2, TEAD4, TEDC2, TESC, TEX30, TFAM, TFDP1, TGFBRAP1, THUMPD1, TIAL1, TIMELESS, TIMM10, TIMM17B, TIMM22, TIMM23, TIMM44, TIPIN, TIPRL, TLE4, TLNRD1, TMED5, TMEM11, TMEM126B, TMEM128, TMEM158, TMEM161B, TMEM168, TMEM175, TMEM177, TMEM192, TMEM243, TMEM33, TMEM50A, TMEM70, TMEM97, TMPO, TMTC3, TMX2, TMX4, TNFRSF10A, TNFRSF1B, TNFRSF8, TNPO1, TNPO2, TOB1, TOMM40L, TOMM5, TOP2A, TOPBP1, TOR1B, TOR3A, TPD52L1, TPM4, TPMT, TPRKB, TPX2, TRAPPC13, TRAPPC3, TRAPPC4, TRAPPC8, TRIP13, TRMT10A, TRMT10C, TRNT1, TROAP, TRPV2, TSEN15, TSLIG1, TSLIG3A, TSPAN13, TSR3, TSSC4, TTI1, TTL, TTLL4, TUBA3D, TUBD1, TUBG1, TUSC2, TXNRD1, TYW2, TYW3, UBA3, UBAP2, UBE2D2, UBE2G1, UBE2J1, UBE2J2, UBE2T, UBL5, UBLCP1, UBP1, UCHL3, UHRF1, UQCC2, UQCR10, UQCR11, UQCRB, UQCRFS1, URB2, USB1, USF1, USP14, USP39, UTP14A, UTP15, UTP23, UTP3, UTP4, UTP6, UVRAG, VBP1, VCPKMT, VGF, VHL, VKORC1L1, VPS26A, VPS29, VRK1, WAPL, WDCP, WDR12, WDR4, WDR46, WDR74, WDR75, WDR77, WSB2, WTAP, XBP1, XPO4, XRCC3, XRCC5, YAE1, YEATS4, YRDC, YWHAB, YWHAE, ZBTB2, ZBTB24, ZBTB39, ZBTB45, ZDHHC13, ZDHHC16, ZDHHC2, ZDHHC6, ZFP36L1, ZFP69, ZMAT3, ZMPSTE24, ZMYND19, ZNF142, ZNF200, ZNF30, ZNF322, ZNF35, ZNF385A, ZNF398, ZNF467, ZNF519, ZNF706, ZNF823, ZWILCH, ZWINT
Column: 40170_2019_206_MOESM9_ESM.xlsx-HIF1_down_VENN-1175_elements_included_exclusively_in_HIF1_down
Caption: independent of HIF transcription factors (Fig. 1f, cluster 1). Thirty-nine of the HIF1-upregulated genes (442/113**9**)  Additional file 9: Supplemental Table 2. transcriptome data

Paper: PMC6935105 (part 1 of 3)
